Paper: PMC12678220
Source: Rummagene, which extracts columns of genes from supplementary tables. Genes are given as human symbols even where the study used another organism, and not in the table's order.

Column: JOIM-299-95-s002.xlsx-Supplementay_Table_2-Unnamed_2
Genes (35): ANKS1A, BACH2, BANK1, BLK, BLTP3A, CCL22, CD44, FCGR2A, GRB2, IFIH1, IKZF1, IKZF3, IL10, IL12A, IL21, IRF8, JAZF1, LBH, LYN, MYNN, NCF2, PTPN22, PTPRC, RNASEH2C, RNF114, SLC15A4, SPRED2, STAT4, TMEM39A, TNFAIP3, TNFSF4, TNIP1, TYK2, WDFY4, ZFP90
